Gene lists read by software from the paper's tables and supplementary files (Rummagene). Names were converted to human gene symbols, whatever the organism studied; row order is not kept.

Genes (11): ABCB1 ABCB11 ABCC2 ACTA2 COL1A1 CXCL10 CXCL8 CYP3A4 CYP7A1 IL6 UGT1A1
Column: JCTH-8-359-s04.docx-0-Gene
Caption: genes are consistently detected during the time course of the coculture until day 10 (**Supplementary Table 2**)  Stability of 3D liver coculture model: gene expression fold-changes and p-values  Click here for additional data file

Genes (20): ABCB1 ABCB11 ABCC2 ACTA2 CCL2 CD274 COL1A1 CXCL10 CXCL8 CYP3A4 CYP7A1 ICAM1 ICAM2 IL6 MAP3K5 MMP2 MMP9 UGT1A1 UGT2B7 VCAM1
Column: JCTH-8-359-s05.docx-0-Gene
Caption: a stable PHH mature phenotype up to 10 days in vitro (Fig. 3B and **Supplementary Table 3**)  Fold-change and p-value of mRNA gene expression in NASH as compared to healthy conditions at day 8 and day 10  Click here for additional data file

Genes (5): CCL2 CXCL10 CXCL8 IL6 MMP2
Column: JCTH-8-359-s06.docx-0-Cytokine
Caption: in the 3D NASH model, as compared to the healthy condition (Fig. 5A and **Supplementary Table 4**)  Fold-change of IL6, CXCL8, CXCL10, CCL2 and MMP2 secretions compared between healthy and NASH 3D coculture at day 6, day 8 and day 10  Click here for additional data file

Paper: PMC7782122
